Source: Rummagene, which extracts columns of genes from supplementary tables. Genes are given as human symbols even where the study used another organism, and not in the table's order.

Genes (10): ZNF146, PAX8, CEBPZ, FOXP1, ZNF512, KDM2B, ETV6, FOXF2, GFI1B, PRDM9
Column: mmc1.pdf-8-NP; mmc2.pdf-35-NP

Paper: PMC11384130
